Paper: PMC12503973
Gene lists read by software from the paper's tables and supplementary files (Rummagene). Names were converted to human gene symbols, whatever the organism studied; row order is not kept.

Column: JOPH2025-3972293.nxml-Table_1-Protein
Genes (12): PILRB, TGFB1, F13B, APOE, C3, PILRA, TLR1, MASP1, SIGLEC7, ECM1, CFHR2, ANXA2

Column: 3972293.f1.xlsx-Supplementary_table1-Unnamed_1; 3972293.f2.xlsx-Supplementary_table2-Suplementary_Table_2_Summary_of_22_putative_causal_proteins_identified_by_proteome-wide_mendelian_randomization_analysis_in_discovery_cohort; 3972293.f7.xlsx-minor_revision_supplementary_ta-Supplementary_Table_7_Minimum_and_mean_F-statistics_for_all_prioritized_proteins_in_both_discovery_and_replication_tests
Genes (1761): RTN4IP1, NUMB, PSCA, NAGA, YJU2, MDH1, IDI2, DSG3, HRG, SCN4B, CD63, SMAD3, LATS1, ANGPTL3, RIGI, TNN, VAMP8, CSPG4, NT5C, ITGA2, RARRES2, ADA, CAPN3, AKT3, NECTIN2, CPB2, VSTM2L, GART, PCDH17, KIR2DL2, GUCA2A, SCG3, PSMD9, CD69, FCN1, STC2, FABP9, NUCB2, MSRA, SUGP1, MZB1, CPA4, RGMA, CDHR5, CD84, ENO1, CTSZ, CHMP6, TNFRSF9, SDC4, IDUA, OGN, IL17F, MASP1, PIGR, CEACAM19, CRACR2A, PAMR1, NCS1, MMP13, GNPDA1, BID, CA6, PM20D1, MOCS2, ACOT13, AZU1, PRSS53, LYPD3, PTPRK, GSR, CBLIF, LXN, S100A4, PTPRH, SIAE, CD274, CD6, ICAM4, CANT1, DNM1, ADAM9, DKKL1, GPR15LG, SCGB3A2, HYAL1, ACYP1, USP28, BLVRB, MPI, NCAM1, CENPF, CPXM1, PTN, IL7R, TNR, C1RL, CCL18, ULBP2, LY6D, ANXA3, ATXN10, VNN2, DSC2, IPCEF1, CPM, DPEP1, APOA2, ENAH, JAM2, RALY, ADGRE1, GLRX5, CELA3A, DUSP29, CLUL1, DCTPP1, GFRAL, LRRC25, FOXO1, REEP4, CD200, XCL1, RAB44, PALM2AKAP2, CC2D1A, CA13, ANKRD54, MAN1A2, SORD, SEMA7A, TNFRSF19, GNAS, LACTB2, INPP1, FLRT2, PHYKPL, CST6, HBQ1, BCAN, ZPR1, RECK, DSG2, MTSS1, CIT, NAPRT, GPHA2, EXTL1, HBEGF, PEAR1, CEP20, APOE, SPAG1, LDLR, PRSS8, BTD, IL1RAP, SERPIND1, APPL2, ADAM15, FGFBP1, OLFM4, TSPAN15, DHRS4L2, ACY3, MEGF9, PSTPIP2, CEP152, SEC31A, RASSF2, FCER1A, NID2, PTGR1, CCL8, WFIKKN2, GP1BB, SPP1, GGACT, CXCL13, CLEC4D, VAMP5, ESAM, CCL25, IL7, NMI, GSTM4, MAP2K6, PARD3, NPC2, RGMB, CD34, LIPF, KLRB1, TGFA, PTPRC, PF4, F11R, DCC, TNFSF11, B3GNT7, EPO, VSNL1, OLR1, TXNDC9, HMOX2, FAM3C, CARHSP1, TYMP, DOC2B, CCDC50, ARHGAP25, VWF, MEPE, CD86, DNMBP, NRCAM, SHH, SMARCA2, APOBR, TTF2, MFAP5, SOD3, GAS6, EREG, CLEC4C, HPSE, PRKG1, PXN, IL34, ROBO1, CRISP2, FTCD, NPTX1, CA14, ECE1, SERPINB1, HEXIM1, LAIR1, CTSL, RNASEH2A, OSCAR, ERBB4, PON3, PTK7, ALDH5A1, PKD2, ADGRB3, EZR, CEP112, SELL, EDDM3B, ACADSB, VTI1A, TCN1, FES, NT5C3A, KIR3DL2, ANGPT2, S100A11, GUSB, RILPL2, PTPRZ1, SGSH, NID1, PLSCR3, PTPRS, ADIPOQ, F11, PCDH9, CAMKK1, RSPO3, DRAXIN, SDHB, SLMAP, PRELP, CRYM, CIAPIN1, RRM2, HYOU1, ANXA5, STC1, FGFR2, ENPP5, THBS4, SULT1A1, MFGE8, TRIM58, CA12, EPPK1, COL1A1, KLK13, BCHE, CD248, SAT2, RSPO1, WFDC1, ALDH1A1, MILR1, SERPINA9, TREML2, SUSD1, VASN, RNASE1, CXCL16, TGFBR2, IL22, LACRT, ITGB5, IFNGR2, CXCL10, AMPD3, PCOLCE, GFRA1, CCS, SDK2, HSPB1, BTN3A2, CASP3, CLEC3B, TGOLN2, FCER2, SUMF2, CXCL5, NPDC1, AOC3, SFTPD, LMNB1, ENPP6, MRC1, CCL16, PCDH1, TNFRSF10A, MPO, MTHFSD, TMPRSS5, MPHOSPH8, F2R, AMY2B, CX3CL1, PGLYRP2, EGF, YOD1, FBN2, ECI2, TNFRSF13C, NCR3LG1, CRADD, IGFBPL1, HIP1, PCSK9, METAP1D, MICALL2, C4BPB, STXBP1, NXPH3, NFKBIE, SNX9, WASHC3, PRTN3, SERPINH1, IL17C, NINJ1, AMFR, REG1A, PLXDC1, CCDC80, GRK5, TMEM106A, PSG1, TBCC, EFNA1, SPINK1, ITIH4, IL4R, HGFAC, NBN, TIPE2, TNC, IL1RN, NFASC, FSHB, ERN1, TMPRSS11D, BRSK2, GPA33, GSTA1, CCL11, ENDOU, DBH, WASF3, CEBPB, SERPING1, PECR, NUDT16, GZMB, B4GAT1, DTYMK, DDAH1, CCL23, SPINK6, PLA2G4A, CELSR2, GDF15, FOXJ3, IL33R, TXNDC15, FARSA, SUSD2, CTSC, CAT, CPA1, ITGA5, C5, KLKB1, CLEC12A, POMC, CXCL6, SPARCL1, DLL1, CRHBP, TFRC, IL36R, OSM, HSBP1, NAGK, PRCP, GIPC2, DTD1, SH2B3, TOR1AIP1, TBCA, PTPRM, HSD17B14, EIF2AK2, NHERF2, DLK1, ANXA10, LRRC37A2, WNT9A, FCGR2B, CST3, ASAH2, TFF3, KLK15, S100A13, LAMP1, TLR4, SIGLEC10, CPQ, M6PR, CSF2, SEMA3F, ABCA2, COMP, XRCC4, AMBN, CNTN3, GZMH, GIP, SSC5D, TINAGL1, ARL2BP, EGFLAM, CD74, TFPI, BCL2L15, EGLN1, GOT1, HIP1R, SEMA4D, TRIM25, LPL, IGSF9, GRIK2, CD28, CLPS, CD27, SEMA6C, KLK6, CST7, GRHPR, FABP6, LGALS1, NEO1, WIF1, CSTB, CA2, PCDHB15, S100A12, PMM2, GIT1, NRTN, PPCDC, CLEC7A, ACAN, LYVE1, SLAMF8, HS3ST3B1, GMFG, DNAJB1, PLA2G10, GALNT3, ADD1, PRSS22, PRTG, WFDC2, PILRA, DSG4, PKLR, EGFR, SPOCK1, SLITRK1, CD200R1, BOC, KLK11, AGXT, TNFRSF10C, PDE5A, UBAC1, CLEC4M, CTSE, ZFYVE19, NRP2, TCOF1, FETUB, F10, RIDA, SULT2A1, IL33, SNX15, CCN3, CEP43, TOP2B, SCRN1, SELE, PCDH12, CD83, CRTAM, EPHB6, NHLRC3, GGT5, UMOD, TPK1, CD302, RNF43, LCAT, ARHGEF5, PENK, CXCL9, NTF3, UXS1, GAL, NELL2, GPR158, BSG, ZBTB17, ANXA11, APOC1, CD300E, ART3, SERPINC1, IL10RA, CCL20, ARHGEF10, EFEMP1, LEFTY2, CLSTN2, EPGN, GLO1, COCH, IMPA1, PGLYRP1, ICAM1, TNFRSF1B, LAT, AMBP, TANK, MEGF10, CDH3, GAS2, SPON1, COL3A1, C1S, ADH1B, CD209, TNFSF13, CDH5, MIA, ENG, RNASE4, NHERF1, PNMA1, HAVCR1, MSR1, RBP7, RABEP1, HNMT, EIF5, CCN2, NOS3, FBLN2, C7, DNAJC21, LRCH4, SLA2, ROBO4, MANSC4, LRRC38, CNTNAP2, MUC16, WFDC12, C1QA, AGRN, GORASP2, MMP12, S100A3, AHSP, CD2, CD300C, TP53, LPA, CCL4, GBP1, ADAM22, CDH2, LRIG1, CCL24, INSL4, LY9, CA3, CD22, PBLD, PXDNL, LCP1, HEG1, CRELD2, TACSTD2, DBN1, MAP2K1, TIMP3, NPPB, CTSF, TNFAIP8, ERBB2, MERTK, SOD1, MCAM, OGA, GFAP, ADGRD1, LYZL2, HS6ST1, SERPINF1, CST1, LTBP2, ALDH3A1, CALB1, TIGAR, GPC5, GRP, ITGB2, FABP1, ADA2, TST, GPR37, TIMP4, CRYBB2, TNFRSF8, DYNLT1, MLN, TEX101, EFHD1, CFH, DNPH1, GIPC3, SCPEP1, CD1C, INHBB, C8B, ITGAM, CRNN, NME3, IL5RA, CDH6, IGHMBP2, PFKFB2, CD207, PRKAB1, GSN, HSPB6, AHNAK2, LEPR, HMOX1, PLXNB2, PDGFRB, CYB5R2, CFI, ODAM, KLK10, EDIL3, YES1, PTPRN2, DTX3, APOF, PROC, ORM1, RBP5, ENSA, BNIP3L, CALCB, CDA, CNTN5, NOTCH1, NCF2, TCTN3, IL16, TPP1, CD59, GP2, VCAN, PACS2, CPPED1, SIGLEC7, CD5L, RNASE6, PLPBP, DAPP1, CLEC1B, SPTLC1, KLK12, SLAMF7, FCGR3B, CD177, NPL, LZTFL1, FOLR1, SCARA5, SHMT1, CERT1, FXN, WWP2, SERPINB5, POSTN, CTSH, CD2AP, SERPINE1, CHCHD10, DCTD, FCAR, ATRAID, FAM20A, MTR, TMPRSS15, CMC1, TPMT, CST5, PLA2G2A, MATN3, MAX, PI16, NRP1, MTUS1, MINK1, SLC39A5, TRIM21, RETN, GCLM, PDZD2, MME, TG, MDK, CFHR2, GALNT2, ERMAP, CRYGD, TDRKH, NPHS1, LILRA3, GRAP2, GRPEL1, PTS, IFNGR1, AFAP1, F12, ECHDC3, GSTT2B, VIT, PRKAR2A, RALB, ERBB3, CSF1R, VPS4B, STX7, GIMAP8, HAGH, BST2, LIFR, SERPINB9, TK1, LILRA2, LCN2, CD300LG, TNFRSF21, APP, CD163, IL36G, CILP, FIS1, FNDC1, NT5E, VEGFB, VAT1, NUB1, CLEC4A, CSF2RB, IL6ST, SERPINF2, OMD, HADH, C2orf69, GALNT5, LAIR2, KLK14, ASRGL1, ST13, ITPR1, LAT2, TTR, FGF5, CWC15, ATXN2L, SHISA5, PAEP, CFHR4, SH3GLB2, TLR3, LPCAT2, ATP5IF1, YAP1, CASP8, ENPP2, BGLAP, MB, CHL1, TARBP2, NIT2, IFNLR1, ASGR1, THTPA, CR1, AP1G2, IQGAP2, NOS1, NELL1, SFTPA2, ANGPTL7, PSRC1, MCFD2, PLAUR, CEACAM1, MIF, IFNG, SLURP1, REG3G, NTRK3, CALCA, LRG1, ARFIP1, IDO1, FCRL6, S100A14, MECR, IGFBP7, F2, CGA, AIF1L, HRC, HPGDS, PSAP, PAFAH2, FOLR2, IL1R1, TMEM25, CHAD, SNED1, BCAM, GP6, BPIFB2, OPTC, MAN2B2, ADAMTS8, AHSG, PI3, CLEC5A, CRH, GLT8D2, GNPDA2, C1orf116, HDGFL2, CD300LF, TREH, KLK3, MANF, NAP1L4, C1QTNF5, FABP3, SNAP25, F13B, CXCL11, ACVRL1, CES2, ASPSCR1, ADAMTSL4, RAPGEF2, GFRA2, PRRT3, ADAMTS4, RBKS, ST3GAL1, PAXX, DKK4, SORT1, FAM3B, VEGFA, CD48, CR2, CLEC6A, PLCB2, LGALS4, GP5, TGFBR3, LGALS9, ISLR2, UNG, TDP1, CEACAM8, SRP14, SERPINA5, ANXA2, SCGB1A1, SOD2, DAG1, FCGR2A, PCBD1, KITLG, RABEPK, PGLYRP4, CD80, GDNF, DPP10, CRTAC1, HMCN2, ICAM3, CD101, FUCA1, COL28A1, CLEC11A, GCNT1, DDI2, CCL13, ACRBP, CEP85, NUDT2, SERPINA3, TSC22D1, FADD, PRG3, CD300A, BIRC2, FCAMR, LAMP3, TNFRSF4, STAMBP, IL6R, PIK3IP1, OCLN, NIT1, RBP1, C1QTNF6, TYRO3, CLGN, MAD1L1, PDGFC, SF3B4, SLAMF1, C1QTNF1, ANG, NOMO1, FAM13A, IL18R1, DECR1, PTGDS, ICAM5, COL18A1, PAG1, IL20RB, PLXNA4, CHI3L1, CD79B, EFCAB14, FCN2, SNCA, PRDX1, CES3, KHK, KIR3DL1, SMPDL3A, CHAC2, C1QTNF9, LTBP3, BTN2A1, GPC1, CLMP, BAIAP2, CD164L2, DNAJB6, RNF149, PSMG3, MYOM2, IL17RA, TMSB10, BLMH, MYO9B, COLEC12, KAZALD1, DCN, GFER, SIRT2, CLEC10A, ENTR1, IL19, THSD1, FGR, APCS, LRTM2, OTOA, STAB2, CA1, CD38, PNLIPRP2, SELENOP, LMNB2, RTBDN, SERPINB6, SELPLG, PZP, RBP2, ACP1, EDAR, FGF2, SNCG, LONP1, CFHR5, SEPTIN9, F7, IFNAR1, LAG3, APRT, PRDX3, CNTN1, LRRN1, PER3, SCRG1, MAP4K5, AREG, CPA2, COL6A3, ART5, NCAM2, DNAJA4, COL24A1, GGCT, PDCD5, CDH17, CDHR2, PRDX6, DKK3, WASF1, CBLN4, CEACAM20, LILRB2, HPCAL1, DKK1, CD40, JAM3, DDT, UBE2L6, CLU, PRDX5, SIGLEC9, CDNF, GLB1, KEL, TF, C1QL2, PPME1, INHBC, FKBP4, C19orf12, EHBP1, THY1, CKAP4, JPT2, LGALS3BP, CLIC5, VSIG10L, SIGLEC6, ANGPTL4, TGFB1, TNFRSF11A, CCL3, APOA1, CASP10, REG3A, SCARB2, CD226, HAVCR2, PDCD6, PCDH7, KLB, CREG1, RARRES1, CCL15, CPE, PLAU, CNPY4, S100P, RTN4R, AGRP, ADAMTS13, LRIG3, SEPTIN8, SLC39A14, AARSD1, MEP1B, OXT, ATXN3, NPTX2, IMMT, LILRA6, CELA2A, RPE, SWAP70, LHPP, ADM, SEZ6L, IL36A, EFNA4, PCSK7, VNN1, KYAT1, REG4, ENO2, TMEM132A, TIMM10, FCRL3, PSME2, EDF1, CPOX, PODXL, LGMN, FAM3D, EPHA2, IL22RA1, SERPINA1, SAMD9L, ANXA4, ADH4, APOA4, GCHFR, LPO, SCARF2, MMP10, HDDC2, ITIH3, AFM, IGF2R, PYY, IGSF3, PROS1, SLC27A4, TRDMT1, NADK, CNDP1, PGD, PARK7, NMNAT1, PAM, SFTPA1, DPT, ADAMTSL2, TBC1D17, MFAP4, CCL17, SPINT1, ARSB, RILP, ANPEP, LGALS3, UBXN1, CSF3, GIMAP7, NCAN, MYDGF, VMO1, ITIH1, TIE1, ICOSLG, LTBR, HCLS1, PVALB, CTRB1, PARP1, CXCL1, MGMT, HS1BP3, MRI1, TPPP3, ARG2, CSF1, CXADR, CCL26, ADGRE5, CD109, NOTCH3, IL31RA, VEGFC, CAPG, LHB, FCRL1, FGFR4, CETN3, RNASET2, FLT4, KRT19, MMP7, TACC3, GPIHBP1, SCGB3A1, EDN1, CTSO, MSMB, AMY2A, ECHS1, GALNT10, TNFSF8, TXNRD1, TCL1A, SIRPB1, ALCAM, MMP1, LUZP2, GSTP1, DBI, COQ7, NAAA, IL32, PROK1, B4GALT1, TNFRSF13B, SFRP4, DOK2, PTH1R, PEPD, PSAPL1, LECT2, APOH, SFRP1, PLXDC2, APBB1IP, LAYN, AHNAK, CCER2, TIGIT, SERPINE2, TXNDC5, PDCD1LG2, FRZB, SPRY2, FXYD5, CEACAM16, ITGA6, BANK1, AKAP12, CDH23, INSR, MMP9, KDR, ARG1, DPY30, IFNL1, CHGA, PSMG4, ADAMTS1, CNTNAP4, TNFRSF12A, MCEMP1, FST, LILRB5, BST1, GASK1A, GBP4, IL18, PON2, CTHRC1, CD276, FGF21, IGFBP1, CCL27, SPINT3, IL17RB, CA11, CD8A, ITGA11, PLA2G7, ACOX1, ARHGAP45, MINDY1, BTC, TEF, MDGA1, EPHA1, QSOX1, CDC27, LYPD8, CTSV, GRN, IFI30, SPINK4, ACADM, ADAM23, RANBP1, IL12B, KLRK1, C3, SPRED2, ADAMTS15, CCL5, NPY, SMPD3, ITGB7, PILRB, VGF, NBL1, PRKD2, FNTA, PROCR, KIR2DS4, CD46, SEZ6L2, EBAG9, FGA, APOD, SETMAR, FSTL3, CDON, CD72, TNFRSF11B, MYOC, KLRF1, IL15, ADAMTS16, COL15A1, IGSF21, OGFR, ELOA, CASP1, OTUD7B, TSPAN1, SLITRK6, F3, GOLGA3, ASPN, IGFBP3, FHIT, SCGN, VSIG10, CRELD1, GC, FGF23, TXN, IGSF8, AOC1, STX8, DSCAM, APOL1, CD7, IL17D, MYBPC2, CHIT1, ARB2A, PVR, IL10RB, CCL14, MAP2, HEPACAM2, PINLYP, LBP, IL18BP, CHGB, SERPINA4, PADI4, MELTF, EPHA4, SAA4, CCL22, PPP2R5A, CDKN1A, TSPYL1, INSL5, SELP, ACY1, ZP3, ESM1, ACE, CDCP1, MET, ELN, ITIH5, GNLY, FAS, OMP, CD58, VSTM1, PTPRR, PRR4, GMPR2, CEMIP2, SMOC2, GZMA, TFPI2, CYTL1, SV2A, NECTIN4, SDCCAG8, BMP10, PODXL2, VSIG2, CRYBB1, CLEC14A, CHCHD6, ECM1, OSMR, CTF1, SH3BP1, TGM2, ING1, HBZ, BMP6, AP3B1, ICAM2, SLIT2, NOTCH2, SCARF1, CNTN4, TEK, ANKMY2, LAMA4, ACRV1, RELT, RNASE10, NOS2, SIGLEC1, PTPRB, TAFA5, KRT5, FGFBP2, C1R, FAM171B, LTA4H, BPIFA2, CTRC, TIMD4, TNFSF13B, SUSD5, LYAR, INPP5D, KIT, THPO, CLIP2, VWC2L, AK2, GBP2, LILRB4, FCRLB, ABHD14B, BLNK, FKBP5, SORCS2, SMPD1, CD5, PLA2G1B, NSFL1C, HMBS, MAPK9, PRSS2, FCRL5, CACYBP, SPON2, AMOTL2, ACP5, KYNU, LSP1, EVI5, SBSN, SERPINA11, CASP7, SEL1L, PRAP1, NPTXR, CA4, RPL14, CCN1, RAB2B, CSF3R, THBD, ITGBL1, COL9A1, TLR1, MAMDC2, CHLSN, MUC2, P4HB, FN1, GPNMB, PHACTR2, KIRREL2, CRIP2, PRG2, ACP6, CCN5, ZBP1, ADAM12, CLEC1A, C9, CD33, AGT, CDH1, AXL, PDIA5, TBC1D23, COL4A1, PRDX2, GSTA3, ITGAV, BPIFB1, UROS, MMP3, AKR7L, GHRL, CD70, TGFB2, ENTPD6, CXCL12, PKN3, TREM2, ACAA1, MSLN, TFF1, DRC8, GMPR, TSPAN8, WARS1, MCEE, DCXR, PALM, BACC1, VWC2, MAPK13, LILRA5, DPP6, FURIN, IL12RB1, TNFRSF10B, MAMDC4, FASLG, FUOM, ZBTB16, PDGFRA, ASGR2, C1orf56, PAPPA, PRSS27, OMG, NFU1, COMT, TBCB, CD4, CD55, ISM1, EIF2AK3, IGFBP6, OXCT1, PADI2, ALPP, SPARC, KIR2DL3, DNAJB14, NGRN, TFF2, ROBO2, RNASE3, BCAT1, RBM17, LY96, NTRK2, CCL21, TIMP2, SCG2, ACTA2, IL2RA, SERPINI2, TPR, CPVL, UPB1, DPP4, LRPAP1, GM2A, FAP, PTGES2, FBP1, LY75, CD244, ENTPD5, CGREF1, HSDL2, LMOD1, CRYZL1, ROR1, ADGRE2, EHD3, A1BG, AMIGO2, FDX1, SPINK5, FSTL1, S100A16, ST6GAL1, SOST, CAPS, PPIE, ABO, SERPINI1, TMED8, SAXO6, TNFSF10, PYDC1, CRISP3, TNFSF14, COL5A1, DGCR6, LAMB1, MMP8, ITPA, CTBS, GHR, FGL1, NFKB1, MBL2, COL2A1, UROD, REN, ADGRG1, HSPG2, AFP, RAB6A, SUSD4, SORBS1, MAPKAPK2, MEGF11, SLAMF6, CD164, NAA80, DPP7, LGALS8, FOLH1, PMVK, GLRX, ENPP7, BMPER, TGFBI, OBP2B, VSIR, HGF, CACNB3, LILRB1, TNFRSF6B, LRP11, SSC4D, VWA1, CA9, MEP1A, OPLAH, IST1, IGF1R, OSTN, IL15RA, FOLR3, NCR1, AKR1C4, FKBP1B, CTSB, SPRR3, CPB1, QPCT, TGFBR1, AKR1B1, PKD1, BACH1, SCLY, MATN2, RLN2, IGFBP4, FCRL2, PLG, ESYT2, STAT2, ABL1, SDC1, CALCOCO1, CLSTN3, COMMD1, KLK7, NFATC1, C6orf58, THOP1, HSPA2, KIF1C, ANGPTL1, SERPINA6, TNFRSF17, ADAM8, NAGPA, SERPINB8, TALDO1, EPHX2, C2CD2L, FGFBP3, CCDC134, THBS2, MTHFD2, IGFBP2, CHMP1A, LRRFIP1, CXCL14, ASAH1, MUC13, PON1, BDNF, RET, QDPR, CCL7, AMIGO1, TNFAIP2, BOLA1, SPESP1, SIRPA, CLEC4G, CCN4, RAB11FIP3, VASH1

Column: 3972293.f3.xlsx-Supplementary_table3-Unnamed_1
Genes (13): SIGLEC9, PILRA, C3, CFHR2, CFHR4, SIGLEC7, ACADSB, ANXA2, APOE, ECM1, MASP1, TLR1, F13B

Column: 3972293.f4.xlsx-Supplementary_table4-Unnamed_1
Genes (11): SIGLEC7, MASP1, ACADSB, F13B, ANXA2, CFHR2, CFHR4, PILRA, TLR1, APOE, SIGLEC9

Column: 3972293.f5.xlsx-Supplementary_table5-Unnamed_1
Genes (18): CA14, SIGLEC9, ANXA2, TLR1, AGXT, ACADSB, MSLN, ECM1, TNFRSF11A, CD300LG, F13B, CFHR2, PILRB, ALDH5A1, PILRA, SIGLEC7, CFHR4, APOE

Column: 3972293.f6.xlsx-Supplementary_table6-Supplementary_Table_6_Reproducible_causal_relationship_between_11_Proteins_and_dry_AMD_in_Both_discovery_and_replication_cohorts
Genes (11): ECM1, PILRA, MASP1, SIGLEC7, CFHR2, ANXA2, APOE, C3, TLR1, PILRB, F13B

Column: 3972293.f8.xlsx-Supplementary_table7-Supplementary_Table_8_MR-PRESSO_Results_in_the_Discovery_and_Replication_Phases
Genes (1448): KLK14, CRELD1, PCDH12, FCAR, SFTPA1, PI3, MAP4K5, IDUA, SUSD1, SLAMF7, LONP1, NPTXR, EFCAB14, ICAM5, CACYBP, TGOLN2, FSTL3, ENTPD5, CCL8, LAMP3, ADAM22, GMPR2, CSTB, ASAH1, SUGP1, ASAH2, ZBP1, CPXM1, COL18A1, NIT1, VSIG10, TCL1A, INPP1, LTBR, CD109, CXCL10, OGA, CTSE, ECI2, ACRBP, TNFSF14, TYRO3, EGFLAM, SCARF2, NHERF2, IL10RB, BPIFB1, CLEC4A, HBQ1, CFHR4, CD244, NCR1, TNFRSF9, GSTT2B, BCAT1, MZB1, FAM20A, ADA2, PSAP, VSIG10L, GGCT, PODXL, GDNF, ISLR2, MEPE, RTN4R, CNPY4, ARHGEF10, CA3, NID2, MMP13, NOTCH2, HSPB1, TPMT, C7, DPEP1, MFGE8, GFRAL, REN, DPP4, F2, GRN, NUMB, LCP1, PDGFRA, INSL4, LGALS9, AZU1, LILRB4, CNDP1, CPM, OXT, THTPA, PDCD6, GGACT, STAT2, LAG3, SELE, HDDC2, APBB1IP, VEGFA, CD5L, FCGR3B, LRG1, ADAMTS13, GNLY, TALDO1, CD209, CAPG, SUSD4, KLK11, TBC1D23, BANK1, SEMA4D, PINLYP, SERPINE2, CCL22, CST5, TXNDC5, ARHGAP25, MEP1B, CPB2, MET, ZBTB16, EXTL1, JAM2, CCDC80, LECT2, CD177, EIF2AK2, CDON, SHISA5, HGF, ALCAM, NRCAM, A1BG, CD302, CD72, EFEMP1, ART3, TIMP2, MCFD2, PTPRS, B4GAT1, SFRP1, PODXL2, FETUB, CCL24, PDCD1LG2, RSPO1, TNFRSF10C, PTPRH, GZMH, PLXDC1, RBKS, SPARCL1, OPLAH, CSF3, BLVRB, F3, OSTN, NBL1, FGA, SERPINF2, CD2AP, CCL13, SELP, CPA4, TGFBI, CA9, IFNGR1, RNASET2, PPCDC, KIRREL2, SBSN, SPINK1, SLITRK6, IL16, CSF2RB, C1RL, CTSC, CTSO, LRRC25, KLRF1, ADM, F13B, CTSF, CTHRC1, CR2, SPP1, ENAH, ECE1, IGSF8, KLRK1, WARS1, REEP4, SERPING1, PALM2AKAP2, NAGK, TMED8, MDH1, SH3GLB2, FCGR2A, AIF1L, SEZ6L2, MAP2K1, CELA2A, CD46, KLK13, CALB1, SCGN, IMPA1, IGSF9, PRG2, C5, ASGR2, GUCA2A, EPO, EFNA1, KYNU, RBP5, EPHA2, MGMT, FCRL1, CDCP1, PGLYRP2, PIGR, CD248, ALPP, PGLYRP4, ANG, PTN, AGXT, DNAJB6, IGFBP6, NAGPA, CLEC4G, REG1A, CD200R1, CDH2, NPTX2, S100A11, CHAC2, CRYZL1, ACADM, LTBP3, RAB44, CD58, IL5RA, SIRPB1, NELL1, PAMR1, PLA2G2A, PON3, ENG, STC2, LGALS1, DRAXIN, MMP7, TNFRSF21, ISM1, SFTPD, TNFSF11, FGF21, IL32, IL19, GZMB, MAMDC2, MCEE, IL22, PSMD9, SELPLG, CX3CL1, GRIK2, IL20RB, GSTA1, MERTK, TNFRSF10B, PRDX5, SERPINB9, CASP8, GIMAP8, CBLN4, C3, ATRAID, LRRN1, VMO1, BST2, PLA2G10, CCL14, BOC, HYOU1, AFP, ASGR1, JAM3, OSMR, COLEC12, SPRY2, CPOX, ICAM4, SNX9, SPOCK1, WASF3, NPPB, CHI3L1, VEGFB, CCL23, SLIT2, CD83, PNLIPRP2, KLRB1, CA4, ACP5, LYPD8, SIRT2, PRKAB1, NCS1, WFDC1, ITGAM, VNN2, TREML2, ADH1B, C1QA, RNASE6, SLC39A5, PARK7, CSF2, TNFRSF8, TREH, TIMM10, NELL2, ADIPOQ, SUSD2, GLO1, WFIKKN2, AMIGO2, FBN2, CTRB1, TMEM132A, ITGA2, FAM3C, DKK3, DLL1, ENPP5, PTPRR, CALCA, RBM17, NUDT16, CPVL, PKD2, BPIFA2, PON1, PRDX6, NPDC1, PADI4, CLEC5A, RARRES2, IDO1, TREM2, CD101, LGALS3BP, HPCAL1, NUB1, OLR1, RNASE1, CRH, FGFR2, VSTM2L, MSLN, PLCB2, CES3, CD164, PRR4, ITIH3, TIMP4, MASP1, IL1RN, CLEC3B, LAYN, MAPKAPK2, FCN2, AMBP, MFAP5, WIF1, CRYBB1, GAS6, FCER2, MTHFD2, IL12RB1, GIT1, PLAUR, ARHGEF5, LMOD1, ERBB2, RNASE3, ADAMTS4, FTCD, AHNAK, TNFRSF13C, PILRA, CCL4, ERN1, FABP1, NUCB2, HPSE, VAT1, EPHA1, OSCAR, BCAN, GNPDA1, SPINK6, ZP3, AHNAK2, APOA4, CLIP2, APOH, AGRN, GRK5, KAZALD1, DSG3, TLR4, LPL, ESAM, CHMP6, SERPINA9, SORD, FCER1A, CD276, CA6, CXCL11, COMMD1, NCAM1, GALNT3, TSPYL1, PRRT3, IGFBP3, GLB1, VIT, UPB1, KLB, PALM, GIPC3, LSP1, SPINK5, CST6, DPP10, CHIT1, F7, NPY, ITGBL1, TSPAN8, SPARC, CRNN, CRTAM, LYPD3, CEACAM19, NID1, FCRL5, GASK1A, S100A12, CCL25, MDK, MAN2B2, BMPER, REG3G, MELTF, CEP112, SERPINB6, PRAP1, ADAM15, CD163, ITPA, RNF149, C1S, CHMP1A, CYTL1, FADD, ICAM1, MBL2, HS6ST1, AMY2A, CD4, SERPINA6, ANGPT2, FSHB, NFATC1, SAT2, TBC1D17, SPINK4, ACY3, CTBS, SPON1, AFAP1, CETN3, HS3ST3B1, HSPG2, VNN1, QDPR, FCRL2, POMC, LUZP2, CLMP, GMPR, CTRC, FURIN, DDT, PRELP, BCAM, CST7, DHRS4L2, TEX101, CRISP3, PI16, APOBR, UXS1, TNFSF13, MOCS2, NT5E, PCDH17, RASSF2, CD27, ABHD14B, GALNT10, LACTB2, BPIFB2, TMPRSS15, THOP1, MMP10, CA2, CD300E, SNED1, CALCB, TLR3, GHR, IFNGR2, F10, SCG3, EIF2AK3, IDI2, QSOX1, PYDC1, HSDL2, ITGAV, DTX3, M6PR, ORM1, CXCL6, ACOT13, ACYP1, SORT1, PGLYRP1, FOXO1, FNDC1, CXCL1, FOLH1, SERPINH1, PER3, TNFRSF11A, IL36G, PDIA5, FSTL1, LILRB1, ULBP2, DUSP29, CD48, CD33, LAMB1, APCS, IL34, MMP12, CA12, CHLSN, MCEMP1, NOTCH3, NTRK2, ANPEP, LIPF, IGF1R, DTD1, FST, BTN2A1, GDF15, SHMT1, GSR, BCL2L15, LY6D, CANT1, FHIT, KLK7, ODAM, HYAL1, SLAMF6, GPNMB, ADAMTSL4, ENO1, TOR1AIP1, AFM, TIE1, CCN4, SLA2, BMP10, PCOLCE, LYVE1, HMCN2, MATN3, TINAGL1, ECHDC3, IGF2R, OPTC, PRG3, KLK10, COL9A1, TBCA, GBP4, CEP85, CCL3, TFPI2, SWAP70, GBP1, CASP10, EPHB6, UMOD, ADAMTS8, SIGLEC1, OBP2B, SCARF1, IL17C, CD300C, PCDHB15, CHCHD6, S100A14, GFRA1, CA1, MAMDC4, SNAP25, DPP6, FAM171B, LILRB5, IL17F, PSTPIP2, LZTFL1, C4BPB, EDN1, TDRKH, ASPSCR1, GGT5, CFHR5, IL2RA, TNFRSF19, DLK1, ITGB7, TFF2, CD79B, BLMH, GOLGA3, C1QTNF9, ADGRD1, MMP9, TYMP, ST3GAL1, FGL1, TRDMT1, MEP1A, PCBD1, RET, IL4R, ST6GAL1, KIR2DL2, NOMO1, TNFRSF13B, LILRA3, EFHD1, GPC1, CSF1R, INHBC, FGFBP3, ALDH5A1, IPCEF1, CHGB, KLK12, OMD, ANGPTL7, TMEM25, AARSD1, NECTIN4, SPESP1, IL15RA, KRT5, CLPS, TRIM58, CKAP4, CXCL12, CLUL1, FUOM, PSAPL1, SELL, PRSS53, CLSTN2, CACNB3, TGFB2, CCL18, VSIR, APOE, GPC5, ACAA1, DSC2, PROS1, CNTN3, FBP1, CC2D1A, MCAM, TCTN3, CDH5, AGRP, VASH1, PVALB, COL15A1, FRZB, ADAM8, INSL5, CCL17, PHYKPL, VSIG2, DKK1, VWC2L, PCSK9, GIMAP7, LGALS3, ITGA11, HMBS, TXNDC15, FABP6, CTSV, CD164L2, SLAMF8, ROR1, CRACR2A, NXPH3, SIAE, CELA3A, LXN, DDAH1, LIFR, DNAJA4, IL33R, CGREF1, DBH, OGN, ARSB, PROC, NTF3, SERPINA5, CEACAM20, CD70, TIMP3, TBCC, RECK, HEG1, PIK3IP1, TGFBR2, LGMN, MMP1, CEACAM8, ATXN3, GAL, ARB2A, LY9, CRYGD, PRKG1, BST1, LCAT, NCF2, TNFSF8, TNFRSF12A, GM2A, DNM1, KYAT1, ROBO2, FAM3D, SDC4, COL24A1, LILRB2, CHGA, CLSTN3, SIGLEC10, AP1G2, IL17RA, SEL1L, SFRP4, TNFRSF4, FGFBP1, PRSS2, AMY2B, SERPIND1, SCGB3A1, TNFSF10, CLEC6A, IL6R, FOLR2, IL36R, CDH3, INPP5D, THPO, LTBP2, RGMA, KHK, PROK1, TGFB1, ADAM12, NADK, SOD3, NPL, CDNF, CEACAM1, CILP, CCN2, CPE, NT5C, APOF, CD22, CHL1, ERBB4, LBP, CCS, FCRL6, ABO, SPRR3, APPL2, LGALS8, KIT, LPA, GRHPR, CDHR5, PRSS27, OGFR, DSG2, TNFRSF6B, FCRLB, SUSD5, FN1, SCLY, GCHFR, UBE2L6, VWC2, CDHR2, CCL16, COL3A1, CTSZ, SSC5D, MAN1A2, THBD, ANGPTL3, ASRGL1, KIR2DL3, PRCP, OLFM4, RETN, CLEC1A, PRTG, CLEC14A, HCLS1, SDCCAG8, ALDH3A1, FAP, KLK3, NHLRC3, IGSF21, SPAG1, PLXNB2, ELN, VASN, CLEC7A, IL12B, ADAM9, TF, CTSH, LRRC37A2, CRYM, CARHSP1, EPPK1, SUMF2, CPA1, CEMIP2, CXCL16, LRRC38, MFAP4, FGF2, PTPRB, MAD1L1, ERBB3, MSR1, KEL, PCDH9, STAB2, LYZL2, SIGLEC7, FES, PCDH1, MIA, CCL26, SCARA5, SSC4D, APOL1, CPQ, IL1R1, ECM1, CD7, CCL5, CXCL5, PTGR1, REG4, FAM3B, ADAM23, COMT, CNTNAP2, ADGRG1, ADAMTS15, GSN, PSCA, TNFRSF1B, SDC1, ADGRE5, ART5, PRDX2, ADA, CR1, GP6, PAXX, BCHE, DAPP1, PON2, SERPINB8, PKLR, SCARB2, CAT, LEFTY2, S100A4, PLA2G7, VWF, CDA, CD86, NAPRT, CASP7, GIPC2, AREG, PILRB, CLEC4M, HMOX1, PENK, PRSS22, ADD1, NECTIN2, NAAA, FGFR4, PTPRK, PRTN3, BMP6, GC, NT5C3A, ITGB5, CELSR2, GPIHBP1, DKK4, PCSK7, IFNAR1, SORCS2, KIR2DS4, PDGFRB, CFHR2, IFI30, IL17RB, TST, NPTX1, GBP2, HAVCR2, TMPRSS5, NMI, RNASE10, C1R, PECR, GP2, MTHFSD, TFF3, CCDC50, AOC1, LAIR2, CEACAM16, NINJ1, ICAM3, IL18, MDGA1, SCRN1, PSRC1, IGSF3, SEPTIN8, NME3, GLRX5, EPHX2, S100P, TCN1, CLGN, CCL7, CCL27, CHCHD10, HGFAC, CXCL9, IGFBP7, TNN, CRIP2, FGFBP2, ITGB2, PSMG4, DKKL1, SERPINA3, ACAN, HSPA2, PVR, ITIH4, BTC, PTPRN2, SLURP1, SERPINI1, TGM2, COMP, SERPINA4, TPK1, MMP8, IFNLR1, HSD17B14, LRPAP1, WFDC2, PLAU, LILRA2, WNT9A, LRP11, KDR, SMPD1, NOTCH1, PTPRC, PTH1R, TFRC, SERPINA1, FOLR3, NFKBIE, AHSG, CLEC1B, NFU1, HPGDS, IL6ST, CAPS, FAM13A, C8B, CD6, LPO, ROBO1, NAGA, RAB2B, PDZD2, GLRX, CCN1, ECHS1, ARL2BP, ATP5IF1, EGF, EDDM3B, PYY, RIDA, ALDH1A1, PACS2, TNFAIP2, APOC1, TRIM21, MAP2, RNF43, SEZ6L, ANXA3, MATN2, SCRG1, TNFRSF11B, OCLN, SMPDL3A, AOC3, CRHBP, WWP2, ACE, ADAMTSL2, NUDT2, CXADR, INHBB, APOD, NTRK3, IMMT, NPHS1, SERPINC1, BTN3A2, UROD, CD8A, IL18R1, SNX15, FOLR1, SV2A, AGT, ENO2, IL18BP, CLEC12A, SMAD3, CCL21, SCGB3A2, TFPI, CLEC4D, DPP7, S100A3, LILRA5, MUC13, MPI, HRG, PZP, ADH4, NCAM2, THSD1, NCR3LG1, PKD1, SEMA7A, WFDC12, CFH, DNPH1, ENPP7, ADAMTS16, SPTLC1, KLK15, SH3BP1, APRT, TLR1, CASP3, FABP9, ACADSB, COL28A1, F11, SOD2, FCAMR, PROCR, TNFRSF17, CD274, TGFA, GPHA2, CPPED1, EVI5, CCN3, SAXO6, EDAR, SLAMF1, CES2, CAMKK1, STX7, GPR37, VSNL1, RTN4IP1, CLIC5, SPINT3, SAMD9L, PRSS8, FLRT2, CREG1, COL4A1, FCN1, HBZ, SERPINI2, ICOSLG, MAPK9, ENTPD6, GALNT2, TNFSF13B, SFTPA2, PXN, FBLN2, IQGAP2, RABEPK, OMP, LILRA6, MANF, PGD, PSG1, PARP1, EHBP1, MPO, CD80, DCC, GSTA3, LGALS4, PAM, MRI1, SEMA3F, PFKFB2, NPC2, COCH, HIP1R, RARRES1, GUSB, HSBP1, ADGRE2, SERPINF1, CLU, FCRL3, ENPP2, CLEC10A, IL22RA1, HS1BP3, LAMA4, PEAR1, NFASC, FXYD5, CD40, IGFBPL1, TFF1, HNMT, GP5, NCAN, GSTM4, FAS, CHAD, FUCA1, B3GNT7, SETMAR, LTA4H, COL5A1, C1QL2, PBLD, GHRL, BRSK2, PM20D1, ACP1, IL1RAP, LY96, REG3A, APOA1, CDKN1A, PTGDS, RGMB, SMOC2, GNPDA2, GPR15LG, EDIL3, ERMAP, PMM2, AXL, C1QTNF1, ITIH1, CSF1, CD28, CD38, ZFYVE19, CCL11, CFI, PHACTR2, CPA2, TTR, PTPRM, ADGRB3, ACVRL1, EGLN1, THY1, SNCG, VCAN, DPT, CLEC11A, LRIG1, MINDY1, EGFR, PDCD5, KLK6, IL7, IL10RA, MYOC, XCL1, PLXDC2, TNFRSF10A, MRC1, CST3, ENPP6, ENDOU, POSTN, LRTM2, IL31RA, CDH23, PXDNL, BSG, COL2A1, GLT8D2, TGFBR3, CD200, VSTM1, TIMD4, CCL15, EHD3, NSFL1C, RELT, TNC, CSPG4, CEP20, KIR3DL1, CTSB, TG, THBS4, CD55, TTF2, TEK, NAP1L4, SIRPA, AKR7L, THBS2, MME, PMVK, SIGLEC9, FGF5, YES1, RBP7, AMPD3, CNTN4, ASPN, GRP, TMPRSS11D, F2R, DSCAM, SERPINA11, GALNT5, DRC8, NIT2, MANSC4, SULT2A1, FKBP1B, TAFA5, SIGLEC6, MILR1, RLN2, NAA80, CST1, DBI, PLG, C9, RIGI, SPON2, SGSH, LY75, QPCT, RTBDN, LHPP, ACP6, SCGB1A1, GFRA2, PEPD, NOS2, CRELD2, IL7R, CD300LF, CCN5, SCN4B, PAEP, ACY1, CDH17, SULT1A1, MEGF10, FGF23, CRISP2, LAIR1, CD226, F12, FKBP5, BGLAP, MTUS1, TACSTD2, WASF1, LEPR, CA13, NOS1, ARFIP1, GCNT1, CA14, SDK2, CLEC4C, FCGR2B, CDH6, CD1C, CRTAC1, RSPO3, TPP1, CTSL, TACC3, ANGPTL4, FIS1, CNTN5, DTYMK, PKN3, HAGH, SAA4, PTPRZ1, B4GALT1, MUC2, ESM1, VAMP5, TNR, DNMBP, ITGA6, NRP2, CD207, GSTP1, HRC, ADGRE1, CNTN1, EPHA4, KLKB1, SERPINE1, PTS, C6orf58, S100A13, MYOM2, PCDH7, ANGPTL1, SPINT1, SLITRK1, CSF3R, CD300LG, CYB5R2, KRT19, MEGF11, GPA33, FABP3, VWA1, ARG1, VAMP8, ANXA2, MMP3, RNASE4, ENTR1, HAVCR1, FLT4, ESYT2, BTD, DSG4, MEGF9, PDE5A, CD300A, IL17D, GFAP, MLN, SCPEP1, NRP1, CD59, CD5

Column: 3972293.f9.xlsx-Supplementary_table8-Unnamed_6; 3972293.f10.xlsx-Supplementary_table9-Unnamed_2
Genes (22): TLR1, F13B, C3, AGXT, ANXA2, CFHR4, ECM1, ACADSB, PILRA, CA14, PPCDC, SIGLEC9, TGFB1, CD300LG, CFHR2, MSLN, SIGLEC7, APOE, MASP1, PILRB, TNFRSF11A, ALDH5A1
